Paper: PMC9244524
Source: Rummagene, which extracts columns of genes from supplementary tables. Genes are given as human symbols even where the study used another organism, and not in the table's order.

Column: 12144_2022_Article_3301.nxml--Documents_D
Caption: used are those of the ROC Curve (Centride Order) (Roberts & Goodwin, 2002) (Table **5**)  Breviary of the evaluation matrixa1D2D3D4D5D6D7D8D9D10…D664
Genes (7): UBA7, CENPX, ATP6V0A1, DIO2, MAB21L3, DIO3, ACKR2
